Source: Rummagene, which extracts columns of genes from supplementary tables. Genes are given as human symbols even where the study used another organism, and not in the table's order.

Genes (15): PDS5B, BMAL1, ZMYM2, WAPL, CLOCK, RAD21, YAP1, ZNF281, FOXK1, NUP153, SMC3, SMC1A, PDS5A, STAG1, STAG2
Column: NIHMS77414-supplement-Supplementary_Dataset_3.xlsx-Sheet1-Unnamed_2
Caption: identified several transcriptional regulators interacting with SA2 and not SA1, including Zmym2 and YAP1 (**Supplementary Dataset 3**)

Genes (1107): MICALL1, ALDH1A1, INPP5E, BNIP3L, CD24, STARD5, LRRC61, INTS10, PLEKHG5, CPAP, GRAMD1B, LYSMD2, PHLDA2, TSPAN6, MTMR6, KPTN, EDN1, POC1B, CYSRT1, WNT7B, CEBPD, BCAR3, CD9, RPUSD1, NDE1, KDR, H1-2, SLC20A1, CDK2AP1, BCAS4, LRG1, MT1G, MDM2, ADAMTSL4, MTERF2, MTF1, ABCA2, MISP, B3GNT5, STC1, VEGFC, CXCL8, LAMP3, IGFBP4, ADRA1B, LGMN, FAM241B, SEC14L2, PODXL2, ZNF324, GLDC, INSYN2B, CDC14B, TGM1, SCML1, RWDD3, ABCC5, PIM1, ANXA6, ARHGDIB, SLC25A40, GUCY1A1, ANKRD46, ZNF777, AFF1, AAMDC, IL17RE, CTHRC1, GALNT5, AKT3, CGN, THYN1, COMTD1, CPE, STK17B, CPPED1, ARAP3, SLC29A2, FAM114A1, TET3, CLDN4, PTK2B, SLC17A5, CCHCR1, ALAD, ANO6, EPCAM, COL1A1, PTRH2, WDR41, SULT1E1, HSD17B11, ANKRD10, PSORS1C1, COL13A1, CAPRIN2, SERPINA1, PTGER4, ALOX5AP, TRMT2A, SNN, HLA-DRA, FKBP5, MIPEP, IFI6, GSN, GLIPR1, EPDR1, RAPGEF3, SPATS2, GPM6B, EMP2, KRT80, EGFL7, CYBRD1, MAPKBP1, NAGA, GXYLT2, ADA, UCHL1, CCDC97, MYO5B, DUSP2, MLF1, LZTS2, PLAU, ABLIM3, MESP1, SERPINA3, INTS15, HSPG2, MDFIC, P3H2, GPR141, CCL3, KRT17, DTWD2, NLRX1, DNAAF2, IFITM2, ZNF488, SLC35E4, THAP12, FOXRED1, SFT2D2, RAB31, SIDT2, SDR16C5, SLC7A11, GDF15, PRSS12, GNG10, RASL11A, NCF2, CENPC, PDCD11, MCF2, MELTF, ZNF121, LY6D, CNOT8, VEGFA, KRT14, ALDH4A1, RGS14, NPC2, PROS1, ATG4C, EPN3, B3GNT3, VMP1, AKR1C1, CASP7, SMG7, OSGEPL1, SPATC1L, CD74, SERPINB2, ATXN3, TMEM131L, PRSS23, ZNF780A, VANGL2, BCL6, DECR2, CDC42EP5, DEF8, SH2D5, MACROH2A2, INHBA, IL13RA2, STK38, RUFY3, CERS1, PIGK, STEAP3, RMI2, TOR2A, PIGO, CSF2, SPRYD4, ZDHHC14, TSPAN1, RTP4, F3, MME, CLTRN, CSGALNACT1, RABGGTA, PSMG1, LANCL1, GGACT, TRMO, IRAK3, AASDH, SH2D4A, AGR2, ZNRF1, EHD2, ZC2HC1A, IGFL1, ACKR3, SAPCD2, DEF6, ACO1, GPR157, LRRK1, FAM133B, CTSV, HMGB3, FHOD3, OPLAH, ABCD3, MYPOP, FBXL8, VNN1, PPM1K, ADAM19, FHL1, CCL20, LOX, HES7, OASL, EPGN, TLR2, XXYLT1, HACD4, CD14, C1orf226, UQCC5, PCDH1, EXOC6, GLTP, DENND1B, MUC1, H4C8, ASS1, CARM1, TFDP2, SLAMF9, TFRC, MGAM, GRB7, C1orf210, LY6G5B, PLD6, NDUFAF3, DDHD2, D2HGDH, ABCB9, DUSP22, PTTG1, KRT34, HES6, DYRK4, BOLA3, BDNF, APOBEC3G, HOMER3, PABPC1L, ALPK1, IFT46, ILK, SEMA4A, RPA3, CMTM8, DUSP23, MMP14, CMTM3, MMP15, APOL6, ADIRF, RUMY4, MAPRE2, NEK2, STEAP4, MKS1, ETV5, GABPB2, USP13, IL11, IGSF9, YPEL3, PCDH7, S100P, KRT16, GABBR1, SERPINB13, TCAF1, SCRN2, ACSS2, TATDN3, GPN3, PMPCB, GTPBP8, TBC1D16, RHOF, TMEM238, PDLIM2, ERRFI1, TRIM5, TTC5, COL7A1, CEBPA, ATP6V0E1, PSTK, FAM131A, SORBS3, CCNA2, R3HCC1, DEPDC1B, CUEDC1, UBALD2, RFC4, CHD1L, C1orf53, CTPS2, EFEMP1, ADAMTS9, TIPE3, SYBU, TXNDC16, NADK2, CTSF, PMP22, CCDC28B, SRM, FOSB, HUWE1, REX1BD, RSAD2, FMNL1, CHI3L2, TGFB2, SMG1, SF3B6, SLC39A8, MINPP1, ARL3, NUCB2, CCNG2, GAMT, TK1, ATP8B1, RNF214, FCHSD1, TACSTD2, BBS10, CCDC126, HINT3, FCMR, EXTL2, DOCK6, ITM2C, FGFBP1, OSR2, WARS1, GRK2, CCBE1, FYB1, RIGI, ARTN, RAB5IF, STAT1, TMEM170A, ECI2, CRYL1, CDK14, ST6GALNAC2, TXNRD1, CLN6, IL1B, EIF6, ICAM1, KRTCAP3, CTCF, HSD11B2, ZFP64, NOPCHAP1, OCRL, SOCS2, OVOL1, DNAJB9, FKRP, NDUFAF4, EEF2K, PNLIPRP3, VIPR1, MTRF1, ASF1A, VARS2, PPOX, FBXL14, ZNF398, RNF213, KLC4, SCRN1, ZNF362, SLC27A6, METRNL, LRAT, PGAP4, GNPDA1, IRF7, TNC, MT2A, MDN1, IFI30, TXNIP, IRAK2, TMPO, CYP1B1, TMEM91, NOCT, SLC39A10, TRAPPC11, PDE8A, SMCO4, MYCL, CXCL11, KRT6B, PPP1R1C, MAP4K2, SLC46A1, TUSC2, NEURL1B, SRD5A3, KIFAP3, XDH, HEBP1, BEND3, CXCL16, SCYL3, ETFDH, HERC6, SMARCA1, ADM2, SMTN, IFI27L2, FAM162A, TMEM139, FOLR1, PPL, NRSN2, UBASH3B, KRTCAP2, PECR, DNER, OBSL1, FHL3, CCL5, STS, BATF2, BORCS7, CSNK2A2, CXCL3, GABRA2, CCDC61, AHR, RINT1, F2RL1, NADSYN1, CRELD1, LINS1, CARHSP1, CEP44, DNAJC4, SULF1, ARSA, ANKRD29, FADS3, FUCA1, IFT80, KLHDC4, BIVM, NR4A1, PIP4P2, NBN, ECM1, ANKRD13B, DDAH1, TRABD2A, HDDC3, RPL22L1, RNF24, DLK2, DENND4B, KCTD18, FGFRL1, CETN3, TRIM58, ST3GAL1, COPG2, PCED1B, ROBO3, SIPA1, MYL5, STMN3, LRATD1, MMAA, SPRR2D, SPIN3, SNAI2, SMIM14, GAST, FDCSP, LGALS3, PDZD2, CDC25C, PDP1, CEACAM19, IFI44L, ATF5, ZNF114, PPA2, SAP30, KLK5, CDKN2D, SMIM3, MOSPD2, SLK, RBM45, TP53I3, STOML1, CDKN1A, CCDC6, CRYZ, IL17RC, TUBB3, C1R, ADAP1, H1-10, ZFYVE9, SMIM8, FRMD8, CD82, UCHL3, TGFB1, MCL1, PIGC, UBE3D, IFIT3, TNS3, SLC35B2, ADAM8, ERO1B, MTMR11, SAMD10, H2AC6, PRRC2B, PITPNC1, MVD, NOG, CTSB, SLC6A9, IFIT1, CUL4B, CDH1, TMEM187, MND1, IL27RA, TDRD3, INPP5K, STIMATE, SNX10, RHOV, TCN2, NHLRC3, COQ2, PYROXD1, SRXN1, SQSTM1, SEMA4B, ZCCHC4, CISH, TNFRSF6B, BDH2, TAMM41, ADORA2B, FXN, CEP57L1, NR2C1, SNRPD1, NMB, SLC25A23, PRXL2A, PLEKHA2, CERKL, B3GALT6, IFIH1, EGLN3, TRIML2, NIPAL4, DAW1, PAGR1, AMACR, MLLT11, KIF22, SNAPC4, NMNAT2, ERMP1, LPCAT4, SYNE2, APOBEC3C, CPT1B, ADGRF1, CSF3, KREMEN1, MRC2, SEPSECS, FADS1, S100A6, BOK, WFDC2, ZFP36, SLC35A1, SSBP4, CAVIN1, RUFY2, SECTM1, MOB3B, PRDX5, C6orf132, BMP2, CFB, ZBED8, CDH24, P4HA1, PXDN, L3MBTL3, RRP12, METRN, B3GNT2, ZDHHC1, LOXL2, NIPAL3, ZBTB45, GLIPR1L2, FOXQ1, QDPR, RPL26L1, AARS2, ZNF512B, TCHP, PARP6, ABCC2, BBS4, ACTG1, EOGT, RSAD1, CCDC28A, CMPK2, SLC43A1, TNNT1, MAP1LC3A, ID2, XAF1, GALNT14, GPRC5A, PDCD1LG2, KRT81, C5orf34, KLF9, PLAAT2, TENM2, HAUS1, SUGCT, MAPK3, SCNN1G, MED20, CC2D2A, FANCG, TSC22D3, CAV1, BRI3BP, TMEM158, CDK5, MZT2B, LRRCC1, MMP28, SLC16A14, GPAM, GRK6, LLGL2, PC, CYB5D1, HOOK2, ZC4H2, RPL36A, MYO18A, TFPI2, SPIN1, LSM11, HK2, TNFSF9, RGS2, TEX261, MISO1, ABHD11, BTD, MACC1, NOAZFP, CRABP2, CLBA1, RALGAPA1, ARSI, PLEC, CRB3, BEND6, BNIP1, COXFA4L3, GSAP, PMM1, DOK7, PBXIP1, CFAP251, GOPC, SLC16A13, BLMH, FBXL15, CITED4, SLC25A30, FLI1, SLC7A8, ABCA12, ING4, IGFBP3, ASPM, WDR91, RP9, ATAT1, MFSD2A, NEMP1, DDX49, MGST2, SOX15, THRA, GFPT2, L1CAM, ELFN2, SAA2, ARL6, CIZ1, MCAM, FAM50B, PPARGC1B, IL12A, MEFV, AAAS, CPNE7, NUDT12, MZF1, PLEK2, SERPINB7, KRT18, FTH1, AADAT, GNG11, MED23, ARHGEF16, ZBTB39, CRELD2, TIFA, SLC26A6, SPHK1, DHRS4, PRKAR1B, BBS12, TUBB2A, PTMS, IFNL1, SIK1, CDC42EP2, BAD, PRCP, SNCG, AP1S3, EHF, SLC38A7, DNAJB5, FBLN1, TIPARP, MACROD1, MFAP5, F12, SLF2, ENTPD3, SKAP2, CD40, HSF4, ZNF266, PLCD3, LTBP1, HOXA2, RAD51B, IL6R, ZFYVE16, ALOXE3, METTL25, MT1E, ISG20, CXCL10, NUCB1, VCPKMT, BAIAP2L2, TBCCD1, HYAL3, DYRK3, RPS6KA4, ESRP2, PTGS2, GSTO2, SAA1, MPRIP, CRISPLD1, SH3RF2, RUNX2, PIGH, GABRE, SPR, SLC25A22, NLRP3, ENTPD2, HOXA1, NOD1, RGL2, FAHD2B, ZNF212, ADM, CHST7, CHRNA9, FIRRM, FBN2, OSR1, CYSTM1, MCEE, HRCT1, DNTTIP2, SLC44A3, PEX2, RELL1, DUSP6, SAMD9L, S100A7, CALHM2, TNFSF13, CRBN, LTBP4, FAT1, AHDC1, BASP1, ST3GAL5, MTSS1, KRR1, PKN1, ISG15, CYP4F3, KCNJ15, SMIM12, LAD1, MED30, GCHFR, WNT9A, PLAT, GGT7, PIGW, PSD4, FST, TNFSF15, LCE1F, STING1, EIF2B4, DIPK2A, KCTD1, CST6, CTSO, AKR1C2, CDC25B, PPIP5K2, SH2D2A, CA12, AIFM2, CASP14, INPPL1, LYPD3, IL24, VLDLR, SYNGR2, MANEA, SEMA3F, MAGED2, PMVK, RNPEPL1, PQBP1, AFAP1L1, DPYSL4, S100A16, IDH2, PIGM, GRK5, SLC2A6, TEAD2, SH3BP5, SMAD3, EYA4, NUF2, GGH, FDXACB1, MRPS2, CAPN8, XTBD1, RAC3, H2BC21, ABHD6, SHISA9, CDKN2B, PRELID2, IFTAP, MOK, KLHDC2, LAPTM5, HLA-F, USP42, DSC2, HSD17B2, TMEM14A, SACK1A, ZNFX1, NCDN, HOMEZ, SPP1, GOT2, SPRY1, AGO1, C18orf54, PYCR3, CRADD, LPCAT2, TGFBI, KITLG, RASA2, MT1F, SPOCK1, LIN52, ARV1, F2R, IL1RAP, KLK6, SLC30A1, NABP2, CTSD, IFI35, EFNA3, PLCG2, MT1X, NME7, RHBDD2, WDR70, ZFPM1, CPQ, MRPL23, ITGA4, CCND1, NBPF3, TNK2, IDUA, FBXO4, SLC39A4, ANKRD2, FUT1, ALG5, PAIP1, HS3ST1, JMJD7, ZBED2, AMN1, TNFRSF10D, DLX2, MIS18A, OSGIN1, FHDC1, GCNT1, SFR1, RBL2, ECHDC2, NCBP2, SNCA, DLG3, DHX30, ATF3, IL33R, CHST11, LAMA1, SLC46A3, MEX3A, PDPN, OVCA2, HAS3, HOMER1, TRNP1, SAAL1, SLC2A3, ODC1, PPP2R5D, ATP23, ATP2C2, PHF1, WNT7A, AGO2, ULK3, PGBD5, RAB27A, CFD, PIF1, IL32, TPST1, SUN3, S100A10, TMEM54, SLC37A4, PRXL2C, DYNC1H1, PRR15, SLC4A11, CYP27B1, P3H1, AHCY, CLPB, DMKN, EREG, APOBEC3B, MIF4GD, CIT, CPT1A, NIPSNAP2, STAG1, MUS81, SAMD5, ALOX15B, NKX3-1, SULF2, GALC, PLAAT3, THSD4, METTL5, ZNF426, TPD52L1, ZBTB5, EXT2, IL1RN, MPP1, NOXA1, GAL, SIPA1L2, KCNQ5, EPB41L4A, ID3, USP36, BACE1, GJA5, TMEM40, NSMCE4A, ABCD4, B3GLCT, ZDHHC13, STC2, TFEB, LPGAT1, PARP16, UNC93B1, PROM2, LDB2, MZT2A, SPATA33, RNF14, PTPN6, CREB1, PRR22, LY6G5C, SOX9, PTPRS, H2BC12, FOXC2, ZNF185, DHRS13, LRRC75B, DNAAF9
Column: NIHMS77414-supplement-Supplementary_Dataset_6.xlsx-Sheet1-Supplementary_Dataset_6_DEGs_in_siCTCF_versus_siControl
Caption: (Fig. 3a). Using a stringent criterion on RNA sequencing (RNA-seq) data analysis, 157 and 71**6**

Genes (151): SUN3, MT1F, DCN, TGFB1I1, PCDH7, ACKR3, CD274, TNC, ALOX15B, SPRR1B, TNFAIP6, KLK5, MRC2, ZNF101, MCEE, PLAU, SIPA1, UQCRHL, CST6, APOE, CRABP2, CCNJL, PCDH1, SPOCK1, NCF2, LTBP2, NID2, KRT80, GJA5, HLA-DRA, STOML1, DNER, HSD17B2, TNFSF15, SPARC, ZNF165, IGFL1, TAGLN, HLA-F, ITGB6, PAK6, FBXO2, DEFB1, P2RX4, FGFR4, C1R, CSRNP1, TMEM171, SERPINB3, ADAM19, PLOD2, EBI3, CD55, AKR1C2, CAPN8, NT5M, MYL9, LCN2, GLT8D2, IFITM1, CCNB1IP1, SYT8, KLK9, KRT8, IFI27, ANGPTL4, CD22, PRSS22, BTN3A3, SERPINB4, LYPD3, BCAM, MT1X, TNNI2, PID1, TMEM238, ACOT11, MCAM, GABRA2, NRSN2, H1-0, ADRA1B, MMP28, GCNT1, ANKRD22, SLC43A1, UBA7, DPYSL4, IL13RA2, H2BC12, BEX2, GRAMD1B, CTXN1, TLR2, SEPSECS, MARCKSL1, S100A7, AGR2, LCE3D, OAS2, GBP5, PTHLH, IL1R1, HLA-B, MX1, LFNG, CD74, SPRR2A, TMEM40, FHL1, MFAP5, PHLDA2, PNLIPRP3, PLAC8, ALDH1L2, IFI44L, KRABD1, STAG1, CLDN4, TXNIP, SCNN1G, CHRNA9, VGLL1, WFDC2, LAPTM5, LIF, CALML3, OSGIN1, IL6R, OPLAH, AQP3, TGFBR2, ST6GALNAC2, CCNA1, SLC22A15, CALB1, GDPD1, PYCR1, ADGRF4, PHGDH, HLA-A, C1QTNF6, CXCL11, MTSS1, SERPINB13, RNF215, BMP2, IFI6, MYORG, ARSB, PARP6
Column: NIHMS77414-supplement-Supplementary_Dataset_4.xlsx-Sheet1-Supplementary_Dataset_4_DEGs_in_siSA1_versus_siControl
Caption: were identified in cells treated with SA1 and SA2 siRNAs, respectively (Fig. 3b and **Supplementary Datasets 4**)

Genes (668): SDR16C5, ABCC2, TFCP2L1, EFEMP1, MME, CEMIP2, LCP1, GGT5, SEL1L3, THSD4, GAS6, MYO18A, TDRKH, CTSH, PAN2, H1-10, AKR1C3, IGFBP3, PIM1, KDR, CORO7, SLC12A2, CD9, CD274, TYMP, DHX37, GFPT2, CDH24, RAB27A, ARL4D, DLK2, SERPINB4, ACADS, IL6, OPLAH, C14orf93, EVA1A, TRAM2, CCNA1, BICDL1, SPAG1, TMEM40, PTGES, KRT34, HTRA1, CD22, PID1, SIPA1L2, WFDC2, NTN4, NEDD9, MSH5, FBXO32, SERINC2, GCLC, CASP14, CERS4, TJP2, SERPINB13, H3-3A, S100A6, ARL4A, LIMCH1, BTN3A2, PTP4A3, BICD1, RALGPS2, TMEM79, VGLL1, CCL20, DAPP1, ZNF114, ZNF362, SLC39A8, KRT15, TWIST2, CXCL16, FYN, MDK, PPP2R5B, CXADR, HSD17B8, AKAP12, CLCF1, C1QTNF6, EYA4, SPP1, GNL3L, ENTPD3, ARHGEF3, CKB, LOXL2, HEY1, ZNRF1, CBR4, IRX3, GRB7, NQO1, BBLN, CSF2, MYL9, VEGFA, SOX13, P2RY2, PLOD2, LTBP1, EHD2, IFNGR2, SRGAP1, CDKN1A, PIEZO1, SNX24, TXNIP, CHST2, DKK3, CCNJL, LRRC75B, DYNC1H1, PNRC1, CUL4B, GLRX, POLR3GL, FAM20C, ATP23, TLR2, ENTPD2, TXNRD1, CEBPA, MYL5, CHKA, S100A8, SLC26A6, KCTD12, ADAM19, DDI2, TCEA2, PAK6, ARL4C, TRIM58, SERPINB1, APLP2, PEA15, SLC16A3, NRG1, FBXL18, SH3RF2, ALDH3B1, SMAD3, APOBEC3G, TFPI2, ACKR3, SMOC1, ARSI, KLHL21, PTK2B, RAD51B, MTMR11, ODC1, PORCN, HYI, CDRT4, SERPINB3, KCNAB2, IVNS1ABP, VOPP1, TRERF1, PRSS3, ANKRD22, RIMS2, PCYOX1L, ABHD8, CCN2, NR1D2, IGSF9, TAGLN, TOM1L2, SP140, HTR7, MARCHF9, OSR1, RUNX2, TRIB2, LITAF, TRNP1, FOXC2, IL11, TNC, ALPK1, MFAP5, KRT6B, FOXQ1, TRIM16, VGLL3, TLE4, PRAF2, GM2A, CSGALNACT1, SERPINA1, LDB2, CD70, SLC4A2, PTCHD4, UTP25, ABCA12, CTSF, BACC1, BBS2, CDKN2B, AQP3, CPPED1, CDC42EP2, FUT8, ACER2, PECR, BMAL1, ROS1, NUCB1, STK40, RNF217, KRT18, LPCAT4, PNLIPRP3, CTSS, SPTLC3, SEPSECS, LFNG, CSRNP1, PEX11B, PPOX, CARHSP1, RDH13, TET3, ALDH1A1, IFI44L, FOS, CYFIP2, CDC42EP3, PRSS23, GSTM4, MTSS1, CGN, CCNE1, GJA5, FZD2, GABRA2, LHFPL6, ADGRF4, SHROOM1, OSBP2, OTUB2, NPC1, GAS1, ADAP1, ORAI3, TMEM91, LRG1, LY6D, TNNT1, SLAMF9, STAG2, SAA4, DHRS1, MCEE, CELSR1, PROS1, AMN1, APBB3, H2AC25, TRIM22, EPS8, ITCH, RNASE7, CSF1, ITGB2, GLIPR1, MARCHF4, FOXC1, BCL6, GAST, SPIRE1, INPP4B, PSMB9, IFI6, SH3RF3, CRELD1, CFH, LTBP2, CTSV, EPGN, RAB27B, LACTB, IDS, ETS1, CST6, PELI1, LAPTM5, AADAT, CXCL2, AGR2, RAB3D, CDC25C, BORCS6, MAP3K5, SAMD5, TEAD1, MFAP2, ARL14, FKBP5, ARFGAP3, COXFA4L3, FUT3, S1PR3, SPRR1B, ST6GAL1, SIX5, TNNI2, EHD1, PLSCR1, TTC32, WWC1, IL6R, DTX2, NLRP3, CD14, EDN1, ZBED8, FHOD3, THAP10, C1GALT1C1, HLA-E, IL1RN, ANXA1, MPZL3, TRIML2, CCDC9B, CLTB, BLOC1S6, TNFSF9, TMCO6, NLGN2, METRNL, PLAT, ABTB1, TMEM45A, PCED1B, C5orf34, TNFRSF10A, CCDC71L, SLCO4A1, FAM50B, ARHGAP29, SDHAF4, SCNN1G, MT1E, PAAF1, CLDN4, BASP1, SRGAP3, ALOX15B, RAB31, ATP2C2, MGAM, SLC16A14, IL33R, STARD5, BNIP3L, UBA7, PRXL2A, CPD, SDC3, RAET1E, ADRA1B, BTN3A1, RAB5IF, CHD7, TNFSF15, CAPG, ST3GAL5, GRAMD1B, C3orf52, AFF1, EVI2B, DNER, MMP28, TGFB2, SEC14L2, PLD6, PPL, ISM1, BDKRB1, STC1, STOM, CRYL1, SH2D5, MT1X, KRT17, OVOL1, NEDD4L, STEAP1, H2BC12, ANO1, GCNT1, GSR, FADS3, SEMA4B, APOC1, IFITM3, ZMIZ1, CD99L2, SFXN5, COL13A1, HLA-F, ENC1, GBE1, ARHGEF4, IL1B, MCL1, RAPH1, PRSS12, P2RX4, COBL, TRAF5, FLCN, FAM114A1, HS3ST3A1, MACC1, IFI27, MT1F, FGFBP1, RARB, FLNA, APOBEC3C, NT5M, PSD4, MAGED2, DEFB1, PCDH1, CXCL10, CBR3, GXYLT1, MTURN, SLC43A1, CLMP, MINDY4, EPHA2, ARSK, MAOA, PHACTR2, PHLDA1, SMOX, FGF2, DPYSL4, NID2, ROBO3, METTL25B, GALK1, ARHGEF16, GOLT1B, F3, IRAK3, IKBKG, HBEGF, TUFT1, SPRR2D, SH3BGRL2, TAF13, DYNLT2B, NCDN, CLIP2, ADARB1, KLF13, TNFRSF6B, C1S, MLXIP, EHBP1, CD74, CITED4, PPIL3, GAREM1, IVL, HES1, FHDC1, SERPINE2, ABCC5, DLC1, FJX1, LRATD1, MPHOSPH6, AKR1C2, HAS3, HSD17B2, TMEM139, SALL1, KRT8, TP53I3, STAG1, PTGS1, MACROD1, ADAMTS1, NAMPT, IQCJ-SCHIP1, BCL11A, NMU, FYB1, H1-0, SLC26A2, MAP3K7CL, BET1, KLK5, LHPP, HSBP1L1, WNT7A, HPSE, LAMB1, DUSP14, CHRNA9, ZNF358, SLC7A8, RAI14, GNG11, C1R, SAA2, CCBE1, LGALS3, NRP1, SAP30, CYSRT1, NR1D1, STMN3, DUSP2, OSGIN1, HFE, AGO2, KLF9, CHRNB1, GBP5, ID2, VSNL1, C3, ITGB5, TSC22D3, FHL1, CAPN8, MND1, C1orf116, VEGFC, VSTM2L, FAM111B, FLRT3, CA12, CRB3, BDNF, ME1, ABTB3, CKAP2L, SCEL, SIRT5, TRABD2A, CDC25B, AIFM2, GPM6B, ESRP2, NANOS1, DDIT4, LIMK2, OSGEPL1, MOK, SLC36A1, ACSS2, FGFRL1, ANGPTL4, NUDT6, CASP1, S100A4, PDP1, NDE1, PPP2R2B, MREG, TPM4, RPL22L1, NOCT, SERPINE1, LETMD1, NECTIN4, GPSM2, CHST15, PLAC8, CALB1, MXD1, ACER3, HLTF, PNPLA4, SLC20A2, IFITM1, STEAP4, APOBEC3B, CCNG2, SLC38A7, IGFBP2, FBLN1, HMGB3, NIPSNAP1, BEX4, C1QTNF1, HMGCL, VIM, PITPNC1, ST6GALNAC2, WDR73, ADGRF1, HDAC6, IER5L, MYH9, THOC6, MLPH, S1PR1, COL8A1, EPHB2, CPNE2, LURAP1L, BTN3A3, SRXN1, ALDH1A3, G0S2, TSC22D1, SLC2A3, GPATCH4, NMNAT2, FEZ1, OAS2, CXCL3, AP5Z1, CAPRIN2, NRCAM, ARRDC3, PLAAT4, CIB2, TRIM52, PXYLP1, GPR141, FST, TMEM187, CD68, CYP4F11, GDF15, HAUS4, ETS2, IGIP, OAS1, ISG20, THBD, CCNE2, TFAP2C, IGFBP7, MEFV, RASSF5, SLC22A15, RRAD, MAGEH1, STS, PINK1, ADTRP, RNF152, TGM2, RASSF8, IRAK2, MMP14, CRY1
Column: NIHMS77414-supplement-Supplementary_Dataset_5.xlsx-Sheet1-Supplementary_Dataset_5_DEGs_in_siSA2_versus_siControl
Caption: binding proteins which are located in a 300-kb long gene cluster in chromosome 1 (**Supplementary Dataset 5**)

Paper: PMC6122591
